Paper: PMC9386972
Gene lists read by software from the paper's tables and supplementary files (Rummagene). Names were converted to human gene symbols, whatever the organism studied; row order is not kept.

Column: 13045_2022_Article_1325.nxml--Target
Caption: Clinical trials on CD70 (Table **5**)  Clinical trials on TIM-3, BTLA, CD47, B7-H3, B7-H4, CD70, and TIGITTIM-3BTLACD47B7-H3B7-H4CD70TIGIT
Genes (6): TIGIT, BTLA, CD47, CD70, VTCN1, CD276

Column: 13045_2022_Article_1325.nxml--Binding_partner
Caption: Clinical trials on CD70 (Table **5**)  Clinical trials on TIM-3, BTLA, CD47, B7-H3, B7-H4, CD70, and TIGITTIM-3BTLACD47B7-H3B7-H4CD70TIGIT
Genes (7): IGSF11, SIRPA, TNFRSF14, CLEC2D, IL17D, CD70, PECAM1
